Paper: PMC9578801
Gene lists read by software from the paper's tables and supplementary files (Rummagene). Names were converted to human gene symbols, whatever the organism studied; row order is not kept.

Column: JO2022-6608650.nxml--Genes
Caption: methylation subgroups, patients with different survival status, different stages, and T categories (Figure 5(e), **Table 3**  Comparison of the expression levels of 35 hub genes among different clinical groups (P values are shown)SPSB1RNF123TP53TSC2EIF4G1TAP1RAC3LIPETNNT1RLN1SREBF1KRASABCA1HERC3AKT3PSMD8BACE1ARL9BTBD6PSMB8NLRC5PRDM2CPEB1PSMB9PTK2ELOVL6CDC25 BDOK2PLEKHG5NCK2GHRLGBP4GPBAR1CELFABP3
Genes (34): ABCA1 AKT3 ARL9 BACE1 BTBD6 CEL CPEB1 DOK2 EIF4G1 ELOVL6 FABP3 GBP4 GHRL GPBAR1 HERC3 KRAS LIPE NCK2 NLRC5 PLEKHG5 PRDM2 PSMB8 PSMB9 PSMD8 PTK2 RAC3 RLN1 RNF123 SPSB1 SREBF1 TAP1 TNNT1 TP53 TSC2
